Paper: PMC8088902
Gene lists read by software from the paper's tables and supplementary files (Rummagene). Names were converted to human gene symbols, whatever the organism studied; row order is not kept.

Column: 11912_2021_Article_1076.nxml--Gene_name
Caption: cell transcriptional programme by restoring acetylation and methylation levels and subsequent chromatin architecture. Table **1**  Epigenetic modifier gene mutations in FLKMT2DCREBBPEZH2EP300HIST1H1B-EKMT2CARID1ASMARCA4
Genes (7): ARID1A CREBBP EP300 EZH2 KMT2C KMT2D SMARCA4
